Gene lists read by software from the paper's tables and supplementary files (Rummagene). Names were converted to human gene symbols, whatever the organism studied; row order is not kept.

Genes (5): ADAM17 ADAM15 ADAM21 ADAM8 ADAM9
Column: 41388_2022_Article_2583.nxml--ADAM
Caption: decades have shown that ADAMs and MMPs cleave mMICA in several cancer cell lines [**1**]  Relation between ADAM expression and prognosis in gastroenterological cancersADAM8ADAM9ADAM15noneADAM17ADAM21

Paper: PMC9937921
